Paper: PMC9010943
Gene lists read by software from the paper's tables and supplementary files (Rummagene). Names were converted to human gene symbols, whatever the organism studied; row order is not kept.

Column: fgene-13-806607.nxml--Gene
Caption: In **Table 1**  The most connected genes belong to q24.3 and p21.2ZNF7KCTD9MAF1LRRC14ADCK5PTK2POLR3DZNF16ATP6V1B2ZNF707
Genes (10): ADCK5, ZNF7, LRRC14, KCTD9, ZNF16, POLR3D, ZNF707, PTK2, ATP6V1B2, MAF1
